Gene lists read by software from the paper's tables and supplementary files (Rummagene). Names were converted to human gene symbols, whatever the organism studied; row order is not kept.

Genes (7): CD14, CD19, CD2, CD4, CD8A, IL4, NCAM1
Column: nem055.nxml--Unnamed_0
Caption: 39, mean age of 27 in one center participated in the analysis of lymphocytes. **Table 1**  Results of analysis of lymphocytes subpopulation and cytokine containing cells in acupuncture and control groupsCD2CD4CD8CD14CD19CD56IL-4IFN-γIL-1β

Paper: PMC2586319
